Paper: PMC3823442
Gene lists read by software from the paper's tables and supplementary files (Rummagene). Names were converted to human gene symbols, whatever the organism studied; row order is not kept.

Column: jcmm0016-2487.nxml--Gene_symbol
Caption: stimulated and unstimulated cells. Only seven such genes were identified from the microarray analysis (**Table 6**)  Unique IL1b upregulated genes whose expression was increased in unstimulated cells by PR-knock-down (siRNA/PR FC i.e fold change), and further increased by PR-knock-down in the presence of IL1b (siRNA/PR + IL1b FC i.e fold change). (In each case n = 4, P < 0.0005, Adjusted P < 0.05)MMP10MMP1NAV2HGFSQLEABI3BPXYLT1
Genes (45): PRICKLE1, RGS4, SORBS1, MITF, MAML3, TNFRSF19, ETV1, LMO3, GAB1, CEP126, ST6GAL2, PTCH1, TXNIP, TRIM6, KCNJ8, ADAMTS5, FIGN, CALD1, ARHGAP18, SLC16A14, ACTA2, SHROOM3, TRIM59, JADE1, CD200, TOX, NR2F2, DIRAS2, KCNE4, SLC8A1, ZNF365, SEMA6D, ZNF521, KIF26B, PRAG1, PPP1R3B, KRTAP1-5, SSTR1, TRPC6, RIPOR2, FLRT3, ID4, SOCS2, PCDH18, SERTAD4

Column: jcmm0016-2487.nxml--Gene_Symbol
Genes (7): MMP1, ABI3BP, SQLE, MMP10, NAV2, XYLT1, HGF
